Source: Rummagene, which extracts columns of genes from supplementary tables. Genes are given as human symbols even where the study used another organism, and not in the table's order.

Genes (5): ANXA2, CD63, CD9, GAPDH, TSG101
Column: 12964_2024_1987_MOESM2_ESM.pdf-1-Calnexin

Genes (35): ACLY, ACSL1, ACTB, ALDH1A3, ALDH1L2, ANXA2, COL16A1, CXCL8, DGAT1, DGAT2, IL6, ITGA2, LCN2, PLIN2, PLIN3, PLIN4, PLIN5, SERPINB2, SLC34A2, SREBF1, STC1, STC2, STEAP2, TLR1, TLR10, TLR2, TLR3, TLR4, TLR5, TLR6, TLR7, TLR8, TLR9, TNC, TNFSF15
Column: 12964_2024_1987_MOESM3_ESM.pdf-2-Gene

Paper: PMC11662613
